Paper: PMC10352472
Source: Rummagene, which extracts columns of genes from supplementary tables. Genes are given as human symbols even where the study used another organism, and not in the table's order.

Column: 10815_2023_2753_MOESM1_ESM.docx-0-Involved_Genes
Caption: complex technical processes, have resulted in fewer PGT cases with HL being reported (Table **S1**)  (DOCX 30.7 kb)
Genes (5): SLC26A4 PCDH15 COL4A5 USH2A GJB2

Column: 10815_2023_Article_2753.pdf-6-Unnamed_1; 10815_2023_2753_MOESM2_ESM.docx-0-Gene
Caption: refused to transfer a carrier embryo in our study. Details were described in Table **S2**  (DOCX 24 kb)
Genes (6): USH2A PAX3 PTPN11 KCNQ4 SLC26A4 GJB2
